Gene lists read by software from the paper's tables and supplementary files (Rummagene). Names were converted to human gene symbols, whatever the organism studied; row order is not kept.

Genes (313): BRCA1, LASP1, MLLT1, IDH1, BCL2, FANCG, ELF4, SSX4, TFPT, PAFAH1B2, LYL1, BIRC3, RAF1, PAX3, MLLT10, ERCC4, MYH9, NIN, PLAG1, TFRC, ARNT, MYB, NF1, SETD2, ACSL3, BMPR1A, ATF1, NCOA2, EIF4A2, HOXD13, TP53, TFG, KTN1, LCK, PCM1, APC, PAX7, NSD3, RET, ERCC2, RAP1GDS1, FANCE, CCND3, NTRK3, PBX1, KDM5C, NUMA1, ELN, RARA, MAF, RANBP17, RPL22, CDK4, NOTCH2, BRIP1, FSTL3, BRD4, FGFR2, PRCC, ETV6, TRIP11, MLF1, CDK6, JAK3, CREB3L2, LMO2, MALT1, MET, TSHR, TCF12, BCL11A, DEK, EPS15, XPC, CBL, COX6C, KDM5A, WAS, OLIG2, EML4, NUP214, BCL6, H4C5, AFDN, MSN, PICALM, KLK2, PMS1, MUTYH, EXT1, NSD1, PTPN11, H4C4, CHIC2, ASPSCR1, TLX1, KDR, PAX5, PALB2, GAS7, CTNNB1, SDHC, CBLB, CBFB, PRDM16, NSD2, CANT1, H4C1, GATA1, GPHN, LCP1, CCND2, NPM1, PDGFRB, FCGR2B, ABL1, ERBB2, MRTFA, DDX5, BCL9, PAX8, PMS2, CD74, BLM, TPM3, DDB2, DICER1, WRN, EZH2, MDM4, NOTCH1, H4C3, SET, AKT1, ASXL1, HOXC13, NR4A3, FGFR1, TCEA1, THRAP3, XPA, TLX3, CREB1, NFIB, AKT2, PHOX2B, FOXL2, TRIM33, IL21R, HOXA10, ABL2, POU5F1, IDH2, SSX3, DDIT3, CHCHD7, ALK, BCL10, SMARCB1, MYCN, MYC, TAF15, NACA, TCL1A, H4C9, SUZ12, IRF4, PPARG, SH3GL1, SFPQ, CHN1, TRIM27, TCF3, TAL1, JUN, BCL11B, GNAS, PDGFB, NF2, BCL7A, USP6, SMO, GOLGA5, TNFAIP3, MITF, IL2, TOP1, BRAF, HNRNPA2B1, ZNF384, FANCC, CBLC, PDGFRA, NRAS, CLTCL1, REL, H4C11, PIK3R1, TPR, NTRK1, TPM4, DDX27, LIFR, MSH6, TNFRSF17, FBXW7, PRKAR1A, MLLT3, TMPRSS2, AKAP9, EP300, FGFR3, CEP43, BCL3, NCOA1, MLH1, KIT, NCOA4, BUB1B, GMPS, BRD3, ELL, LMO1, RECQL4, H4C6, CLTC, ITK, RPS19, RUNX1, POU2AF1, HOXA9, SSX2, MPL, HMGA2, ERCC3, ETV5, CCND1, SS18, RBM15, ATM, MDM2, FH, FNBP1, GATA2, MAFB, PER1, SRGAP3, H4C13, MUC1, CD79B, CIC, COL1A1, GNAQ, EXT2, FANCF, GATA3, HOXC11, ETV1, HRAS, DDX10, SS18L1, HOXA11, HOXD11, ETV4, CD79A, MYH11, EWSR1, SSX1, FUS, FLT3, SDHB, KRAS, PIM1, ROS1, MTCP1, LPP, ARHGEF12, H4C14, HERPUD1, DDX6, ATIC, FANCA, ERG, MAP2K4, BTG1, HLF, RPN1, JAK2, CREBBP, H4C2, PIK3CA, HMGA1, ZNF331, DUX4, PCSK7, LHFPL6, NONO, PDE4DIP, PRF1, ELK4, BCR, EGFR, TFEB, HIP1, OMD, FEV, SYK, JAK1, H4C8, ERCC5, CRTC3, IL6ST, FIP1L1
Column: pone.0161514.s005.xlsx-Oncogenes_exp_dev_per_CTP-Symbol
Caption: each other, distinct gene types, gene functions or gene numbers (Fig 5, S4 and **S5**)  CTPs and Oncogenes in different cancer types.(XLSX)  Click here for additional data file

Genes (342): POU6F2, TGFBI, ST7L, PPAN, ZMYND10, PES1, ENC1, FLI1, TSC2, KLF5, LLGL1, CD82, HIF1AN, SLC67A1, DNAJA3, YWHAE, WT1, LATS1, DIRAS3, E2F6, ZYX, CDH1, CADM1, CDKN1A, PTCH1, RRM1, ADGRB1, TRRAP, XRCC1, CNOT7, ING4, RPS29, VBP1, DLGAP5, GGNBP2, PEG3, INTS6, CDK6, CD58, LOX, SFN, SERPINB5, TOPORS, PTPRG, DLC1, GAS1, ANP32D, PRL, ING3, CREBL2, UBE2I, NHERF1, TP53BP1, TNFSF10, PLAGL1, RNF40, LZTS1, MSH2, PNN, ID4, SPINT2, ANXA1, NOP53, ZNF224, S100A2, INHBA, ARF1, BAP1, SHH, PROX1, CLCA2, YWHAQ, E2F5, UNC5C, TP53I3, WFDC1, OPCML, BRMS1, TSSC4, YWHAH, E2F1, AXIN1, GTSE1, DAPK1, HDAC1, PRDM2, MAPK14, IL1B, CD59, FLNA, FBXO31, PBRM1, CCNA2, FHIT, STK11, NF2, AR, E2F3, UBE2D3, UBE4B, YWHAZ, PTEN, UPP1, ITGA5, LIMD1, SEMA3B, TRIM8, NUDT2, PSMC3, TUSC2, CDKN1B, WNT5A, PDGFRL, KLF10, LRP12, ST13, PAWR, ELOC, MEN1, NFKB2, CDKN2C, SPN, RAP1GAP, CDC73, CARS1, PDSS2, RB1CC1, WTAP, RARG, KLF6, BRCA2, CDH11, SMARCE1, CBFA2T3, KAT2B, EPAS1, GPC3, SFRP1, NAP1L4, LTF, RASSF2, HTRA1, GABARAP, SMARCA4, TARBP2, INHA, TP63, CAV2, SLC4A1, TMEFF1, SIAH1, RARB, ANP32A, PLAAT4, PTPRO, SLIT2, NF1, S100B, PROC, RNASEL, DPP4, NDRG1, SUPT7L, CHEK2, CDKN1C, SMAD5, MAPRE3, BARD1, POU1F1, IRF3, NGFR, NUP98, RBBP8, TSPAN32, ADPRH, RNF6, ANP32B, NKX3-1, SSBP2, RASSF4, DNAJC11, SMAD3, ESR1, CDKN2A, IKZF2, DKK3, IL24, CA12, IL6, KLF4, E2F4, ATR, RBL1, SF3B4, PRDM4, LDOC1, GSK3B, S100A4, UBE2D2, TSC1, NDRG2, MCC, IGF2R, IRF1, LIF, DKK1, E2F2, SRPX, CYLD, CDC14A, CCN6, FABP3, MXD1, HIC1, RASL10A, SASH1, IGF1R, HOXA5, GADD45G, DUSP6, PLK1, PPARD, SDHD, PFN1, ELOA, HUWE1, UBE2D1, RPL10, RBBP7, FAT1, IFNB1, CISD3, STIM1, EEF1E1, VHL, SART3, SEL1L, TES, BICRA, SOCS1, KISS1, SCRIB, CXCR4, TUSC3, HDAC3, FOXA2, TPM1, CTNND1, EPB41L3, MPP3, SAFB, CDH20, ST7, WASL, ALPL, CAVIN3, TRIM13, FAT2, BIN1, RNF139, HYAL1, PPM1A, MTUS1, PCBP4, MAP2K2, RB1, STEAP3, MN1, CAV1, PTMA, SMARCA2, CDK2AP2, FAT4, SOD2, MAL, DPH1, LGI1, THY1, AMH, CTDSPL, TGFB1, IER3, BMPR1B, WWOX, CYB561D2, CDC14B, RBL2, LRP1B, MTAP, EAF2, BMP2, TP73, ING1, CD81, EPB41, YWHAB, GAK, PML, CAMTA1, CREG1, IKZF3, SAFB2, CEACAM1, RORA, GRP, CA9, NBN, NME1, CDKN2B, FLCN, PHLDA2, PHB1, SPRY2, KIF1B, RBBP6, RND3, PRR5, MAPK9, LAMA5, DHX34, DRC4, CASP8, SMAD2, ESR2, CCNG1, ELOB, RALGDS, RBAK, EIPR1, MXI1, CEBPA, ACTA2, FOXC1, PPM1D, PCGF2, CKAP4, CDH4, NBL1, PTGES, UNC5B, PRKN, CDH19
Column: pone.0161514.s004.xlsx-Tumorsuppr_expr_dev_per_CTP-Symbol
Caption: relatively to each other, distinct gene types, gene functions or gene numbers (Fig 5, **S4**)  CTPs and Tumor Suppressor Genes in different cancer types.(XLSX)  Click here for additional data file

Paper: PMC4990327
